Paper: PMC7887153
Source: Rummagene, which extracts columns of genes from supplementary tables. Genes are given as human symbols even where the study used another organism, and not in the table's order.

Column: dmso-14-601.nxml--ID
Caption: compounds of that 36 have effects on anti-diabetes, and their information is shown in **Table 1**  Potential Active Compounds in SEC1C2C3C4C6C7C8C10C11C13C14C15C16C17C18C19C20C21C22C23C24C25C26C27C28C29C30C31C32C33C34C35C36
Genes (17): BBS9, C12orf57, C2, C3, C4A, C6, C7, CD82, CKLF, MIEN1, NUCLEOLIN, PLAC8, POLR3F, POLR3G, POLR3H, SUPT20H, TBL1XR1
